Source: Rummagene, which extracts columns of genes from supplementary tables. Genes are given as human symbols even where the study used another organism, and not in the table's order.

Genes (17): ARPP19 SYT11 MTPN WASF1 ATP6V0A1 PAAF1 PFKP FXYD6 ANKS1B GDI1 CAMKK2 NFASC MAPRE3 EIF4B RTN4 MAP2 APLP1
Column: mmc12.xlsx-dtu_adult_fetal_unfiltered-associated_gene
Caption: of significant differential transcript usage—a switch of dominant isoform expression—between fetal and adult cortex (**Table S16**)  Table S16. Differential transcript usage between human fetal and adult cortex, related to Figure 3

Genes (9): DVL2 ST8SIA2 MTFR1L HNRNPR APLP1 FCHO1 DLX1 PPP4R3B NOL12
Column: mmc13.xlsx-dtu_ctx_hip-associated_gene
Caption: cortex and striatum: n = 10 genes; striatum and hippocampus n = 18 genes (**Table S18**)  Table S18. Genes identified as showing differential transcript usage across different fetal brain regions, related to Figure 3

Genes (16): SUN1 KLC1 NDUFB4 SAT2 PSMC3IP TRMT1 SCAPER HDHD2 PLA2G12A DDX41 SPOP EIF1 IFT81 BUD31 MAGED2 AGRN
Column: mmc13.xlsx-dtu_str_hip-associated_gene

Genes (10): TRIM3 MAGED2 TBC1D25 NEDD4L KLHL13 AKAP9 TPM1 CAMKV TRIM2 DDX41
Column: mmc13.xlsx-dtu_ctx_str-associated_gene

Genes (120): SHC4 SH3PXD2B NOXA1 CYP4Z1 ARHGAP9 PIGL WDR97 ZNF142 PROSER3 HAUS7 RMDN3 VARS1 DNAI1 DNAH14 ASTE1 WDR89 PIDD1 ANKRD2 CD37 NME9 ERI2 LRCH4 RFC5 ZNF836 IQSEC3 CRAMP1 POLR2A PRPF31 TEKT2 KDM2B ASIC3 SLC30A4 ECHDC2 SLC29A2 GDF9 RPS6KL1 WASHC1 ZNF778 USP51 BICDL1 VSIG10 MAPK13 SCML2 NPIPA8 ACAP2 ZNF446 HSF4 EIF1AD ZFP14 SSH3 HPR GNLY MITD1 VASH2 APBB3 CEACAM19 CENPW OR2T8 FOXN2 NYNRIN REEP4 TEX2 TSEN34 PTCH2 TNNT2 TMEM191C ZNF10 CCDC159 ZBTB47 AHDC1 TMC2 PIK3CD TRAPPC8 ZNF266 KIAA2012 KHSRP CTNS GOLGA8A FUT1 LCN12 ACP6 TRIM21 POU2F2 ABL2 SLC25A45 LRRC56 PRR4 ADAMTS13 CTIF PLCB2 PGP NCF1 RNF103-CHMP3 FOXM1 PXDN DHRS11 CPLANE1 PLCXD1 TEX9 CORO6 ESF1 LENG8 SPSB2 PLEKHG2 FNDC5 CENPO FDX2 ATP6V1E2 WNT11 TSEN2 NPIPA1 CD247 OAZ2 ZNRD2 MRPL39 DNAJC4 GRB14 RNF208 ERMARD PSAP
Column: mmc10.xlsx-Human-associated_gene
Caption: A small number of genes were found to only express transcripts characterized by IR (**Table S14**)  Table S14. Genes with only intron retained transcripts in human and mouse cortex, related to Figure 5

Genes (112): ATP6V1E2 ARMCX4 RNF208 FOXN2 BICDL1 LINS1 ASIC3 CRAMP1 TNNT2 EIF1AD LRRTM4 PLCB2 BOLA2-SMG1P6 APBB3 LCN12 MITD1 ERMARD GDPD5 POLR2A NPIPA1 USP51 ZBTB47 SHC4 CFAP221 HSF4 PRP4K NOXA1 FDX2 TMEM191C KIAA2012 ACP6 VCF2 ARHGAP9 MSANTD4 SEMA6B SIDT2 MOK EIF2AK1 DCAF4 PRPF39 RPS6KL1 ZNF266 WHR1 REEP4 SRRM1 NT5DC1 TRIP13 ASTE1 NCF1 PROSER3 SLC37A4 TEX2 SLC25A45 CD37 SLC29A2 GAPVD1 INTS6L NME9 EDEM3 PIDD1 TMEM218 OAZ2 ZSWIM8 WDR89 PHF6 EHBP1 GNLY SLC25A51 SPDL1 ZNF446 ACAP2 TSEN34 FNDC5 PTCH2 CCDC159 AGAP4 CORO6 RNF103-CHMP3 PASK PIK3CD ZNRD2 ACTR5 KDM2B CSAD CD247 CELF3 OR2T8 GOLGA8A ZNF142 SRSF10 KHSRP SAMD4B AGPAT1 NEK1 PSAP ZNF251 FUT1 DNAJC4 MTSS2 CEP350 DNAI1 ESF1 ECHDC2 HPR CTIF RCCD1 ZNF441 SSH3 SPSB2 GDF9 PYCR3 TUBE1
Column: mmc10.xlsx-Adult-associated_gene

Genes (149): SLC6A6 SPAG9 EPHB6 CAPRIN2 FAHD2A OSGEPL1 ATG2A CHRNB2 OGFOD2 MAPK3 SLC5A6 MRRF ZNF266 ZYX DHRS1 GPAM PLCXD1 TTC31 ESF1 USE1 DUS1L NOMO3 CCDC59 AHDC1 AGAP4 MAPKBP1 ABHD11 CALY SLC27A3 LRRTM4 VASH2 VARS1 SMUG1 VCF2 ZNF778 PRPF31 SLC29A2 DYNC2I1 ATP6V1E2 FOXN2 DHRS11 VPS50 CWC25 TRAPPC8 CFAP410 TAMM41 IFT80 CENPO AZIN2 EMC9 CABYR KHSRP TMEM143 PIH1D1 CTNS EEF1D KDM2B PIGV APBB3 DMTN TEKT2 NDUFAF8 SMG1 VCPKMT ASTE1 DNAH14 ATP2A2 TUBGCP6 RCCD1 ROBO3 PXDN ATG9B ZNF836 OFD1 WDR89 E4F1 SUOX PPP1R16A CES4A ERI2 MITD1 DCAF4 PPP1R26 TEX9 MAN2A2 ARL16 ARID3B TEX2 ARRDC1 ARMCX5-GPRASP2 MTERF4 SLC30A4 CARM1 PCGF2 OAZ2 METTL15 COMMD4 AP2M1 NCLN FOXM1 PLEKHG2 MYEF2 PSMB4 CENPW PLCB2 TRIOBP TSEN2 MZT2A B3GALNT2 NPIPA1 SH3PXD2B GLA SLC38A10 POLR2J PCGF1 PCNT ADAMTS13 LMTK1 NR4A1 AP1G2 RING1 ANKRD39 PIGF HYI CEACAM19 ARHGEF18 D2HGDH TRIP12 MEF2A ZNF23 SCML2 POU2F2 CEP350 NYNRIN CPLANE1 IFT43 YTHDC1 TMC2 PLEKHA1 PIGL NPIPA8 METTL22 POLR2A SLC39A13 RABL2A SLC25A27 ZNF446 LRCH4 PRR4
Column: mmc10.xlsx-Fetal-associated_gene

Genes (609): ERBIN GID4 SAE1 PRICKLE1 PAK6 ZNF423 ANXA1 MBD5 CORO1A MSRA PARD6A ATRX CPEB1 PRODH PLCB2 MTOR ARX PRMT1 ZMYND11 PSMD6 SLC32A1 INPP4B VEZF1 APH1B ZMIZ1 CC2D1A TERF2 CTTNBP2 PTPRK USP7 RFX3 SLC4A10 RNASEH2C PHF3 RALGAPA2 B3GAT1 GNAI1 INTS6 PREX1 ILF2 SLC38A10 VPS13B MYT1L SLC6A1 ARL14EP UBE3D WDR73 RORB EMX1 SFXN5 BAG5 ADNP VPS13C FOXP2 HRAS STAG1 MSL2 KDM4C GPHN SNX19 IQSEC2 CHD3 ROBO2 TP53INP1 MECP2 SERPING1 AMT CTNND1 UBR5 COQ10B SLC12A4 ANKRD11 FAM53C STAT6 L3HYPDH LRP1 MARS2 EIF3G NCAN SF3B1 QRICH1 AMBRA1 FOXP1 DIP2C GFOD2 KDM4A KCTD13 CHRM3 GRIA1 MEIS2 PTCHD1 MAGEL2 TEK NUDCD2 KAT8 MYO5A ACTR5 CUL7 ANKRD63 TAOK2 PDE4B OGFOD2 ZNF462 NLGN4X SEC11A SLC35B1 SHARPIN JKAMP SHANK2 EP300 NLGN3 ATP10A TRIP4 CPNE8 GRIK5 APH1A ASH1L SLITRK5 SETD2 CYP26B1 DENR EDC4 KIAA0232 TNRC6B DHCR7 PSEN2 CREB3L1 ZMAT2 RAB43 YPEL4 ABCB9 PRKD2 CNTNAP2 CHD2 MAN2A2 TAF5 HNRNPU RABGAP1L ZNF536 NDUFA2 SETD5 APP HECTD4 CD14 PSEN1 PSMD12 NAB2 UBR1 CNKSR2 PHIP IK ADA IREB2 CLU SOX5 MYH10 RANGAP1 SRCAP CPT1C P4HA2 CHD7 SCN1A CMTR2 CHMP1A TRAPPC9 PLXNB1 ALMS1 DLGAP1 GIGYF2 MED19 SLC45A1 KAT2B BRINP2 ALDH5A1 POGZ KMT2E SMDT1 ABCA7 TAOK1 EP400 GRID1 EPHX2 GABRB3 DDX3X STXBP5 SEMA6D HSPE1 ESAM SATB2 DMTF1 HIRIP3 HSPD1 BAG4 AIG1 MAP1A ZBTB20 TMEM243 SIPA1 CUX1 CCT4 TSC1 DIP2A NDUFA13 NAA15 PHF12 UBE3A CCNG1 CPEB4 CENPT SEZ6L2 PPP2R5D PHB1 RAB2A KDM5B KIAA1586 NCOR1 NT5DC2 SLC7A6 NACC1 PRR12 TRIM23 KCNV1 MPPED2 SRPK2 PCDH19 FANCL FERMT2 ADCY3 RWDD2A TM9SF4 ZNF408 CDH13 RPS19BP1 RPS17 NT5C2 ASTN2 NEK4 ST8SIA2 SRR HARS2 ARHGEF9 DPP10 SLC9A6 DEAF1 DYNC1H1 SUPT16H ARL6IP4 SPAST CYFIP1 ARID1B TREM2 CNOT1 KCNQ2 AP3B2 RBM26 AKAP6 UNC79 SPATS2L WDFY3 CACNA2D3 RGS6 EMSY PHRF1 PLEKHO1 EFHD1 PHF2 HIVEP3 HCN1 PCCB HMGN1 TRAF7 GRM3 SGSM2 MYO9B RIMS1 SDCCAG8 KATNAL2 PTK2B PITPNM2 AGAP2 NR3C2 CELF4 NCK1 KIRREL3 HS3ST5 BTG1 SLC35G2 ETFB PSMA4 PPP2R2A R3HDM2 TRMT61A AKT3 PICALM RCN3 ZSWIM6 ACD LSM1 CDK2AP1 SBF1 ECHDC3 CIC AP2S1 ATXN7 TLK2 NBEA SMAD4 USP15 SRPRA ELP4 ADSL GLT8D1 BAZ2B BIN1 MET TOM1L2 TAF6 TMLHE PBX4 HARBI1 RPTOR NDUFA6 PCGF6 MAPT DOC2A DNMT3A NINL GALNT8 SNAP91 PPP1R13B AUTS2 DPYD IRF2BPL CNOT3 KCNG2 CACNA1C LAMB1 NAGA NXPH4 CTNND2 SLC12A5 COXFA4L2 ELAPOR2 INA PTN ANK2 KDM6A CACNB2 SPCS1 ARL3 PLA2G15 LEO1 SET PDCD11 FMR1 SNX5 CA8 CLCN3 ASAP2 PJA1 DDHD2 ZMYND8 CLP1 VPS45 RERE KAT5 NFATC3 MAN2A1 KMT5B FOXG1 NRXN2 KMT2C AKAP9 INPP5D DPYSL2 L3MBTL2 TMX2 TBCK GGNBP2 ALDOA RBM27 SCN2A BRSK2 ZNF292 TRIP12 PTK7 NUP155 KDM3B RFT1 GRIP1 MACROD2 IL34 SCN8A SLC7A6OS ZNF655 THOC7 NAV2 TPBG NUAK1 PTPRF OSBPL3 RILPL2 UBE3C PTEN CENPM CDKL5 DDX28 HNRNPH2 EPC2 GNL3 PRKCB CHAMP1 TYW5 HDLBP RELA BCL11A UPF3B SREBF2 KDM6B NIPBL SMARCC2 CSMD1 ETF1 CACNA1I ZFYVE21 DMPK IRF3 NDRG4 ENKD1 TBC1D5 IQCK FURIN NF1 PLCB1 EGR1 MAPK3 APOE BCKDK FBN1 SATB1 KCNS3 SHMT2 AHDC1 ZEB2 TMEM219 ADAM10 KCNB1 LRRC4C DSCAM GRAMD1B CALB2 ICA1 GRIN1 RAI1 GRIK2 PGM3 HAPLN4 PSD3 HECW2 SON MAU2 TANC2 PPP2R3A DGKZ PBRM1 EFR3A ASH2L NSD1 NGEF ZDHHC5 PLCL1 NEK1 XRCC3 RBFOX1 SLC7A5 GFAP ELAVL3 NLGN2 TRANK1 WAC REEP2 DUS2 TSR1 MKX KLC1 CHADL TSHZ3 NDFIP2 TMCO6 CACNA1H PUS7 GPM6A CNNM2 WWOX ANK3 WBP1L POMGNT1 CTNNA1 BTAF1 APBB1 FGFR1 ATG13 HBEGF PAK2 PSKH1 THAP11 SRSF11 ARHGAP1 CNTNAP4 WDR55 DGKI SMG6 SIN3A NRXN3 SHISA8 MEF2C INO80E KANSL1 ATP2A2 KMT2A PHF21A TBL1XR1 CNR1 SYNGAP1 TAB1 SREBF1 CTCF MAP3K11 CEP41 TRIO CKAP5 CLASP1 STXBP1 TAC3 SMARCA4 TMTC1 SPARCL1 GRIA2 MDK PRICKLE2 PPP1R16B SLC38A7 CASK TSC2 PRKD3 CUL3 DLG4 GPC4 CKB RRAS TCF4 MOB4 PPP5C TBR1 P2RX5 PSMB10 PPP1R9B CSDE1 ACHE ASCL1 MAD1L1 ATP2B2 IGSF9B PPP4C CAPRIN1 PLCL2 CIB2 NOSIP CDC42BPB FXR1 HSPA9 OPCML ATPAF2 LZTR1 EHMT1 KCNJ10 TCF7L2 MBOAT7 SHANK3 NCKAP1 SLC39A8 DLG2 TLE1 PACS1 LDB1 SORL1 NCOA1 KAT6A GABBR2 SPEN RFTN2 ACE CNTN4 CHRNA7 EPN2 CHD8 KDM5C PLCH2 YPEL3 GABRB2 ZSCAN2 NR4A2 CELF1 HIVEP2 CTNNB1 MED13L DRG2 NRXN1 PTPN11
Column: mmc14.xlsx-Human_disease_class-associated_gene
Caption: of IR-genes; autism: n = 24 [38.7% of IR-genes]; SZ: n = 29 [38.6%]; **Table S20**  Table S20. Number of fusion- and IR-transcripts mapping to disease-associated genes, related to Figures 4 and 5

Genes (750): KDM4A NLGN3 UPF3B SFMBT1 TET2 CORO1A FUT9 GGNBP2 CUL3 SMARCC2 AS3MT KLC1 SORL1 RELA ASXL3 AVPR1A CHD8 TM9SF4 SFXN5 BCL11B DHCR7 TANC2 GRIN1 FOXG1 PUS7 ZMIZ1 WBP1L CCDC39 NEK1 B3GAT1 ITGB3 TBC1D31 MYO5A SLC12A4 VIL1 PDE4B CACNA1H L3MBTL2 MPPED2 CDC25C TAF5 SHMT2 RALGAPB MYT1L CKAP5 SCN9A KDM6A KDM3B ZBTB20 ADNP PRKCB C17orf107 NAT8 SLC7A3 TERF2 GRIN2A HBEGF CNTN6 NCK1 UNC79 FERMT2 ANKRD44 PCDH19 CD33 PCGF6 HRAS PJA1 TMX2 ZFYVE21 DYRK1A MAU2 ZMYND11 PITPNM2 RWDD2A PRKD2 KCNJ10 CHRNA7 CMTR2 RABGAP1L AP2S1 C1orf54 GRIK5 TAB1 SLC45A1 XRCC3 NAB2 CNKSR2 ZNF462 HIVEP2 IK TRMT61A TBCK JARID2 DSG2 PSMD6 NACC1 GRIA2 RAI1 HIRIP3 TMCO6 STXBP1 DAPP1 GRIN2B ALDH5A1 MAD1L1 PSD3 IQCK NBEA EP300 SHOX PLCG2 IRF2BPL AHDC1 PBX4 BTAF1 ABI3 SLC9A6 CR1 CACNA1E CLCN3 CACNA2D3 SRCAP HNRNPU RANBP10 IL34 ZCWPW1 RPTOR AKAP6 ELAPOR2 CELF4 NEK4 CENPM CACNA1D SRR TRAF7 LMX1B CHADL PTK7 PLCL1 ZNF804A NAV2 RANBP17 SIN3A SBF1 SGSM2 NINL VPS45 PSMB10 PDCD11 SETBP1 FOXP2 PLCB1 UBR1 EBF3 CC2D1A SDCCAG8 EMB IREB2 PHF12 EDC4 DLG2 PPP5C CIC SRSF11 NUDCD2 ATG13 ANKRD11 RORA ACD NDUFA2 SEZ6L2 STAG1 BCL11A MARS2 MBD5 UBE3C FAM53C MS4A6A EIF3G CACNA1I SAE1 PCCB ASCL1 RGS6 PSEN1 PAX5 ANK3 NSD1 MAP3K11 RCN3 SYNGAP1 ADCY3 DMPK ERCC4 EPN2 GID4 NLGN4X TRANK1 CD14 SUGP1 POMGNT1 SOX5 GNAI1 GFAP CYFIP1 LZTR1 ADAM10 PHRF1 TAOK1 BIN1 APP WWOX HECTD4 CHRM3 TMTC1 FBN1 PAH RC3H1 CNOT1 CNOT3 MECP2 KAT8 TAOK2 RFX3 ZNF536 ZSWIM6 DOCK8 PLCL2 TMEM219 PON1 INTS6 STAT6 MAN2A1 CTNNB1 DDHD2 ACTR5 ETF1 ZNF423 EPC2 ARL3 SLITRK5 CTNNA1 BCKDK AIG1 ASH2L PRMT1 BRINP2 CEP41 RELN TRIP12 WDFY4 PER2 HIVEP3 PTGIS TPBG SPATS2L R3HDM2 ELP4 SLC35B1 CASS4 PTPRF ASPG SATB1 KDM4C MSL2 PARD6A ARID1B RBFOX1 GALNT10 STXBP5 THAP11 SUPT16H EFHD1 SHARPIN ARHGEF9 SEC11A PRODH PRICKLE2 PHF2 SLC7A6OS DOC2A CKB ICA1 RPS17 OR52M1 NT5DC2 SMDT1 NF1 KAT5 KCNS3 ARHGAP1 CYP26B1 SNX5 CDH13 NRXN3 ETFB PTK2B SEMA5A CHD2 SET TBR1 SCIMP ZC3H4 SLC35G2 ILF2 LETM2 FANCL KCNJ13 PSMD12 DPP10 SCN1A GLT8D1 PYHIN1 SETD6 ANXA1 PTCHD1 CTTNBP2 VEZF1 RORB SRPRA ERBIN RNASEH2C MED19 OGFOD2 CSMD1 NRXN1 RILPL2 ZEB2 BRAF PTPN11 DRD2 TRIM23 KMT2E ESAM CHD3 PBRM1 DRG2 HSPE1 EGR1 SETD5 KDM5B INPP5D ASTN2 CHMP1A MKX STIMATE-MUSTN1 OTUD7A PAK2 EMSY MACROD2 ZNF592 SLC38A10 L3HYPDH NUAK1 SATB2 KCNQ2 MAGEL2 EMX1 HSPD1 MFRP ALMS1 NFE2L3 CD2AP ZNF655 NRXN2 ASAP2 RBM27 PRKN SPAST HS3ST5 KIF14 MDK SON TSC2 DIP2A CNR1 SLC6A3 CASZ1 SPCS1 PILRA NCOR1 AGO1 CHD7 NDRG4 AP3B2 ADAMTS1 ARL6IP4 PTEN ALDOA PPP1R16B DDX28 CA8 NME8 MBOAT7 SMAD4 LRRC4C ADSL PHF21A CEP135 MED13L CPNE8 ZDHHC5 TAF6 NDFIP2 REEP2 NLGN1 GRAMD1B ATRX GALNT8 GABRB2 KCTD13 CGNL1 LEO1 USP45 ABCA7 EFR3A RAB2A SLC32A1 TNRC6B AKAP9 QRICH1 ABCB9 ZSCAN2 PAK6 WDFY3 SLC38A7 KMT2C DYNC1H1 KAT6A CTNND2 CNTNAP3 CPT1C GFOD2 BTG1 TRPC6 CACNA1C CUL7 OPCML DPP4 TCF7L2 PSEN2 MOB4 AUTS2 YPEL3 SCN8A CALB2 ZNF408 NT5C2 ANKRD63 MED13 KDM6B KATNAL2 WDR55 MAPK3 TSC1 CNTNAP2 ANK2 TCF20 KMT2A UBR5 LCAT CASK MMP16 PTPRK COQ10B HECW2 GATAD2A MUSTN1 INPP4B MET ZMAT2 SIPA1 TOM1L2 SLC12A5 DEAF1 GRIK2 EP400 RAB43 CHRNE COXFA4L2 DPYSL2 EPHA1 CNTNAP4 ELAVL3 UBN2 SREBF1 CIB2 IGSF9B CENPT MAN2A2 GRID1 CNTN5 P4HA2 CTCF PPARGC1A SKI NUP155 CELF1 SRPK2 P2RX5 RERE ATXN7 YPEL4 CTNND1 NCAN THOC7 PLEKHO1 KCNB1 DGKI AMT KIAA1586 EPHX2 SMARCA4 CUX1 OSBPL3 DMTF1 INO80E DPYD PRR12 TP53INP1 KIAA0232 NDUFA6 VPS13B APOE CSDE1 NIPBL TRAPPC9 ZMYND8 CACNB2 SCN2A TRIP4 PSMA4 FOXP1 SHANK1 DNMT3A DIP2C MEIS2 TMEM243 TBC1D5 CAPRIN1 RFTN2 WDR73 CDK2AP1 GABRB3 BRSK2 CREB3L1 KCNQ3 HCN1 HSPA9 GNL3 EHMT1 NEXMIF LUZP2 ZNF292 IRF3 DENR GRIP1 NLGN2 PHIP PRICKLE1 RIMS1 SREBF2 SLC7A6 MTRFR RFT1 TCF4 RANGAP1 ARX PRKD1 MAP1A ATP10A PPP1R13B SLC39A8 ASPM GPM6A ATP2A2 CA14 TEK KCNG2 POGZ NAGA VPS13C MSRA DUS2 SBNO1 WAC HARS2 PGM3 SF3B1 PARD3B ARL14EP KAT2B LSM1 CLNK TSR1 MTOR TREML2 SLC24A4 DLG4 TSHZ3 BAG5 CPEB1 SEMA6D APH1B PICALM NXPH4 GIGYF2 OTUD7B PPP2R5D JKAMP RRAS ITIH3 HNRNPH2 HARBI1 OPHN1 PACS1 CREBBP DGKZ CNTN4 AKT3 PLCH2 BCL2L12 NDUFA13 PLXNA4 NOSIP NCKAP1 GPHN PREX1 ROBO2 HAPLN4 DDX3X USP7 GPR135 TYW5 TLK2 PPP2R3A MAPT CDC42BPB DLX3 TRPM1 BAG4 FGFR1 NR3C2 FURIN PRRG2 FXR1 UBE3A PCDHA1 TRIO INA KIRREL3 CIBAR2 AGO4 NGEF ST8SIA2 GRIA1 CR1L SLC6A1 ECHDC3 APH1A DLGAP1 KDM5C BAZ2B SHANK2 TBL1XR1 MEF2C AMBRA1 C2orf69 MPHOSPH9 IQSEC2 ASH1L PTN AMPD1 ACHE CDKL5 NR4A2 CPEB4 MYO9B TREM2 GABRG3 PLXNB1 LAMB1 PPP2R2A AGAP2 TMLHE RBM26 TLE1 MYH10 KMT5B CCT4 CLP1 HMGN1 NAA15 PPP4C HYKK DSCAM PRKD3 SNAP91 ADA SPEN STAB1 CCNG1 SLC4A10 HDLBP KANSL1 USP15 ZC3H7B VRK2 ATP2B2 NFATC3 LRP1 APBB1 OXTR PLA2G15 SETD2 GIGYF1 CNNM2 CLU PPP1R9B GPC4 KCNV1 SNX19 PHF3 FMR1 SHISA8 UBE3D RALGAPA2 PHB1 NCOA1 PSKH1 C11orf87 RPS19BP1 CHAMP1 TAC3 DISC1 ENKD1 ATPAF2 SLC7A5 CLASP1 GRM3 PLCB2 ACE AFF2 SHANK3 SPARCL1 GABBR2 RIN3 SMG6 LDB1 SERPING1
Column: mmc14.xlsx-Human_disease_numbers-associated_gene; mmc14.xlsx-Adult_disease_numbers-associated_gene; mmc14.xlsx-Fetal_disease_numbers-associated_gene; mmc14.xlsx-Mouse_disease_numbers-associated_gene
Caption: of IR-genes; autism: n = 24 [38.7% of IR-genes]; SZ: n = 29 [38.6%]; **Table S20**  Table S20. Number of fusion- and IR-transcripts mapping to disease-associated genes, related to Figures 4 and 5

Genes (508): PTK7 PPP2R5D BTG1 SHMT2 DGKZ KMT5B SUPT16H TRIO CTTNBP2 GRM3 SREBF2 R3HDM2 HIVEP2 MAPK3 PLCL2 PTN INO80E MYH10 TCF4 CCT4 UBR5 HRAS KCNV1 SPATS2L GABRB3 MAU2 GRIA1 CHAMP1 COQ10B PPP1R13B LAMB1 CNR1 MYO9B SFXN5 QRICH1 AIG1 DLG2 KDM3B MECP2 NEK4 SLC7A6 DLG4 OGFOD2 SERPING1 SLC32A1 GFOD2 KMT2C LDB1 COXFA4L2 PLA2G15 MAPT SLC35B1 GRIK2 TNRC6B NDUFA2 FANCL BRSK2 CENPM ARL14EP MEIS2 SETD5 PLCL1 PACS1 THOC7 ZNF462 NCOR1 SF3B1 CLCN3 SLC35G2 BCKDK SBF1 PTEN ACTR5 SRSF11 SRCAP HNRNPU PTPRK CTCF APP PHF21A TAF5 GPHN MAP3K11 DOC2A B3GAT1 CNTNAP2 PHF12 ADSL ATG13 TAOK1 IREB2 NDFIP2 DPYSL2 TRAPPC9 PLCB1 HS3ST5 BAZ2B DEAF1 TAF6 USP7 DUS2 AGAP2 SGSM2 SPEN DLGAP1 PAK2 SHANK3 AMBRA1 WDR55 DRG2 TMEM243 NLGN2 ALDOA P4HA2 MAGEL2 DIP2A FOXG1 PLEKHO1 TBCK ESAM DGKI YPEL4 CENPT TLE1 AHDC1 AP2S1 CNTNAP4 ASTN2 DMTF1 GFAP WDFY3 KLC1 NUP155 SMAD4 ARHGEF9 SRR SRPK2 ZNF408 ZNF423 MOB4 TP53INP1 GLT8D1 PPP1R9B DSCAM SMARCA4 LSM1 HNRNPH2 NACC1 GNL3 CYFIP1 KDM4A CNOT3 SNAP91 MAP1A SETD2 RFT1 TCF20 CREB3L1 APBB1 SRPRA SATB2 EHMT1 AP3B2 CKB CIB2 BRINP2 DPP10 SPARCL1 SYNGAP1 FGFR1 EIF3G MYT1L ZMYND11 PPP5C TMEM219 HDLBP NBEA CPNE8 VPS13B PHB1 NGEF PCDH19 DDX28 SNX19 ALDH5A1 WBP1L ASH1L TAOK2 HECW2 DYNC1H1 ZMAT2 NDUFA6 POGZ KDM5C KAT5 HSPE1 TSC2 NCK1 AUTS2 ATPAF2 CHD2 MSL2 ZNF655 CDC42BPB ERBIN BAG5 PCGF6 PSEN1 DPYD MDK ANKRD63 SHARPIN KAT8 RPS17 SOX5 HBEGF MPPED2 CCNG1 VEZF1 UBE3A HARS2 HMGN1 KANSL1 FMR1 HIRIP3 GRIN1 UPF3B EMX1 CKAP5 CUL3 PICALM INA KCNQ2 EP400 CUX1 ADAM10 ARID1B PJA1 HSPA9 APOE TEK RBFOX1 L3MBTL2 LEO1 MAD1L1 SLC4A10 CNKSR2 PPP2R2A MAN2A1 GID4 ASCL1 FURIN KDM5B PBX4 ARHGAP1 CHD8 SPCS1 ROBO2 EP300 XRCC3 ZMIZ1 ICA1 STXBP1 PTPRF TYW5 DDHD2 KDM4C RFX3 TSR1 JKAMP NLGN3 RPTOR RIMS1 SLC38A7 NDUFA13 GNAI1 RFTN2 CIC NINL CHD3 CDK2AP1 TAB1 AKAP6 ASH2L SLC7A6OS ZEB2 ATRX KIAA0232 PREX1 SNX5 TERF2 HAPLN4 PGM3 ANXA1 MSRA CTNNA1 KDM6B THAP11 ZMYND8 SLC38A10 CPT1C SHANK2 HSPD1 GIGYF2 EPN2 KMT2E IQCK CACNA1H CTNND1 NCAN DHCR7 KIRREL3 AKAP9 SPAST INTS6 RPS19BP1 ILF2 SATB1 APH1B ANK3 PRICKLE2 RALGAPA2 CMTR2 PSEN2 PRKD3 MEF2C SLC12A4 VPS13C TSHZ3 FOXP1 TMCO6 WAC GGNBP2 DIP2C DENR PRMT1 CLP1 ZSWIM6 ANKRD11 SEC11A MAN2A2 DNMT3A EPHX2 SIPA1 LZTR1 PPP1R16B GRIA2 BCL11A PTK2B KCNS3 TRIM23 CLU NR4A2 ABCB9 SORL1 TANC2 PLXNB1 ACHE PBRM1 NFATC3 HARBI1 ARL3 ZBTB20 SEZ6L2 SIN3A SLC7A5 MTOR PPP4C EFR3A IK TM9SF4 SLC6A1 KDM6A ZNF292 PSMD6 RERE MARS2 ASAP2 PPP2R3A ADCY3 PTCHD1 RELA SAE1 HECTD4 MED13L SLC45A1 TOM1L2 FXR1 TBR1 ST8SIA2 ZSCAN2 GRIP1 BTAF1 CORO1A MBOAT7 GPC4 CC2D1A SLC9A6 NAB2 CHMP1A GALNT8 ZDHHC5 YPEL3 STAG1 LRP1 FAM53C ACD CLASP1 NXPH4 NSD1 PUS7 RORB RAB2A NAGA ADA PHF2 USP15 CAPRIN1 PLCB2 CTNNB1 NIPBL VPS45 NRXN1 EDC4 FERMT2 GPM6A CASK RBM27 NUAK1 ELAVL3 RWDD2A SLC39A8 BIN1 SMARCC2 ANK2 NUDCD2 AMT NOSIP PSKH1 KIAA1586 SLITRK5 ARL6IP4 ATP2B2 NT5C2 RBM26 FOXP2 PCCB PSMA4 ETF1 ADNP NAA15 EPC2 SMG6 ECHDC3 TBC1D5 NDRG4 TLK2 RANGAP1 CHD7 TRAF7 KMT2A PAK6 CPEB4 CNOT1 RCN3 KCTD13 LRRC4C CSDE1 PSMD12 PSD3 RNASEH2C CTNND2 CEP41 TMLHE NCKAP1 CELF1 TRIP4 BAG4 ATP2A2 KAT6A TRMT61A TRIP12 ETFB POMGNT1 NRXN2 IRF2BPL ZFYVE21 TMX2 CELF4 PRR12 CDH13 SON PDE4B CHRM3 REEP2 PRKD2 APH1A NLGN4X CNTN4 DMPK NCOA1 PHIP DDX3X NT5DC2 PTPN11 SET ELP4 MED19
Column: mmc14.xlsx-Adult_disease_class-associated_gene; mmc14.xlsx-Fetal_disease_class-associated_gene
Caption: of IR-genes; autism: n = 24 [38.7% of IR-genes]; SZ: n = 29 [38.6%]; **Table S20**  Table S20. Number of fusion- and IR-transcripts mapping to disease-associated genes, related to Figures 4 and 5

Genes (669): MAU2 PRKN FMR1 KAT8 RERE CSDE1 YPEL3 SPARCL1 KAT6A PSKH1 PLXNB1 CEP41 BCL11B SLC24A4 SET DMTF1 NAGA NRXN3 SGSM2 NAV2 CHD3 VPS45 CELF4 PRKCB TCF7L2 CLU PTCHD1 LZTR1 AMT GRIA2 GABRG3 WDR73 NXPH4 AS3MT PSMA4 ARL3 UBR1 ARID1B SLC32A1 NFATC3 TET2 KCNV1 NT5C2 ZSCAN2 ERCC4 TBC1D31 SLC12A5 NLGN1 GFAP CGNL1 INO80E ARX SAE1 CNTN4 TNRC6B PPARGC1A TRAF7 TANC2 SPCS1 EPC2 SHARPIN HARBI1 RNASEH2C UNC79 SMDT1 PRMT1 DEAF1 PSMB10 CELF1 CTNND2 DGKI CHD7 PDCD11 DOC2A GLT8D1 DYRK1A LRP1 ADSL MSL2 STAG1 ZDHHC5 ADAMTS1 USP15 ZC3H4 TRIP4 AP3B2 MYO5A DDX3X PLCL1 SMARCA4 SHMT2 SFMBT1 FOXP2 NOSIP KMT2E GFOD2 JARID2 CKAP5 SIN3A WAC ICA1 USP45 ANXA1 GABBR2 INTS6 TSC1 FGFR1 MED19 FURIN BCL2L12 MAGEL2 ATP2B2 MKX PSMD6 CD2AP MPPED2 ALDOA ASH2L RIN3 WWOX THAP11 MAD1L1 MET MMP16 ELAVL3 TAOK2 SRPK2 FANCL FOXP1 SREBF2 CACNA1C PCCB SHANK2 CR1L PRKD3 KCNQ2 KMT5B PSEN2 STAT6 DLGAP1 DDX28 TRIM23 SLC6A1 AKT3 PCDH19 RFT1 BCKDK CLP1 GRIN2A NLGN3 OTUD7B RALGAPA2 SETD6 PLCG2 PARD6A GABRB3 CACNA2D3 RPS19BP1 TMTC1 RALGAPB KLC1 MAN2A1 PRRG2 R3HDM2 NAT8 IRF2BPL AGAP2 CHD8 L3MBTL2 PLA2G15 EMX1 LCAT CENPT GALNT10 KATNAL2 STXBP5 PAK6 SBF1 SORL1 KAT5 VPS13B STXBP1 HYKK EPN2 ZMIZ1 SKI UBE3A SEZ6L2 SETD2 NCOA1 TLE1 HECTD4 NDFIP2 LDB1 MED13L CACNA1E FOXG1 ZCWPW1 TMCO6 HSPE1 YPEL4 FXR1 HARS2 PHB1 ADA CUX1 CNKSR2 PTK2B SLC38A10 SRSF11 KMT2A TCF4 EP400 PLEKHO1 NSD1 GPM6A PPP4C HSPA9 ILF2 PITPNM2 KDM4A DPP10 SRR AGO4 ASPG ESAM HCN1 SLC35B1 NR4A2 ASTN2 CDC42BPB NINL APH1A CACNA1I CALB2 SPEN TYW5 INA PHF12 ANK3 ADNP ADAM10 TERF2 CHAMP1 RANBP10 KDM4C SLC4A10 PILRA MBD5 NDUFA2 HNRNPU DPYSL2 EMB IRF3 CLASP1 CHD2 CREB3L1 CPEB1 SNX5 HDLBP PRICKLE1 CENPM KAT2B L3HYPDH RILPL2 SCN2A PICALM OPHN1 UPF3B VEZF1 MECP2 B3GAT1 KCNG2 GRIA1 RPS17 POMGNT1 RC3H1 PCGF6 DIP2C EGR1 PRODH SBNO1 NAB2 EFHD1 PRICKLE2 PTPN11 TRAPPC9 ABCA7 RANGAP1 GRIP1 GNAI1 GPR135 CKB ARHGEF9 GRIN2B ARL14EP GID4 SUGP1 ATP2A2 PRKD1 PGM3 SMARCC2 PPP1R9B SLC39A8 KDM5C HIVEP3 AUTS2 ARHGAP1 ASH1L AHDC1 ZBTB20 TM9SF4 CHRM3 SPAST GRIN1 MSRA NBEA XRCC3 SLC7A5 SIPA1 P4HA2 CNTN5 NT5DC2 AKAP6 NEK1 PJA1 MDK PSEN1 MARS2 APP CNTN6 SLC38A7 CPT1C DHCR7 CREBBP ROBO2 AP2S1 KDM6A AFF2 SMAD4 KMT2C GPC4 USP7 SF3B1 BTG1 THOC7 NUP155 GRIK2 NACC1 BCL11A TBCK CD33 ACHE IQSEC2 CTTNBP2 PLXNA4 INPP4B CYP26B1 TEK DENR PTN PTPRK CYFIP1 DRD2 SFXN5 PPP5C ACTR5 ADCY3 PPP2R3A CC2D1A TBR1 PLCB1 MYH10 CUL7 IREB2 TAOK1 TRANK1 SLC7A6 ZEB2 SCN1A CASK CLCN3 CDH13 PHIP LRRC4C HNRNPH2 WDFY3 SCN9A RABGAP1L SRCAP MUSTN1 PHF21A NEXMIF MACROD2 DPP4 NCKAP1 PBRM1 ANK2 ZMAT2 CUL3 GIGYF2 GRM3 PPP1R16B CIB2 ETFB SLC7A6OS CD14 TSHZ3 VPS13C HIVEP2 NDUFA13 ALDH5A1 WDR55 TMEM219 NFE2L3 ATP10A NDUFA6 RFTN2 RAB43 ZMYND8 NDRG4 MEF2C RIMS1 DAPP1 PPP2R5D PHRF1 PTK7 SETD5 HECW2 RPTOR LETM2 MTOR ATXN7 HIRIP3 SNAP91 CTNNB1 FERMT2 GNL3 MAP1A FUT9 HSPD1 SON TMX2 KCTD13 DNMT3A DYNC1H1 TRIP12 SATB1 MAPT TRMT61A ATPAF2 PLCB2 PPP1R13B OSBPL3 SPATS2L MBOAT7 NCOR1 MYO9B APH1B HMGN1 CHMP1A CEP135 NF1 APOE RBM27 PRR12 EDC4 DDHD2 TBC1D5 IQCK SYNGAP1 ASAP2 TAF5 STAB1 DLG4 RCN3 OTUD7A TSR1 SLC7A3 CSMD1 SERPING1 PHF3 FAM53C RANBP17 SLITRK5 ITGB3 SEMA6D TAB1 BRINP2 GPHN BRSK2 ASCL1 CNR1 ATRX OPCML WBP1L CDK2AP1 CCDC39 PTGIS BAZ2B NCK1 SLC12A4 ACE CORO1A KCNS3 CACNA1H PLCL2 MPHOSPH9 SLC9A6 SEC11A IGSF9B CIC MYT1L SATB2 IL34 KDM5B CNTNAP3 PREX1 P2RX5 CTCF KCNB1 SLC45A1 UBR5 CPNE8 CACNA1D EHMT1 LEO1 SHISA8 GRAMD1B AIG1 PDE4B ANKRD63 TBL1XR1 DSG2 RORA SLC35G2 COQ10B RAI1 SEMA5A ANKRD44 POGZ ERBIN CHRNA7 NAA15 DUS2 CPEB4 COXFA4L2 RRAS KDM3B CNTNAP2 CNTNAP4 VRK2 TAF6 PER2 EFR3A EPHX2 BTAF1 MAP3K11 PACS1 TRPC6 EMSY MOB4 ANKRD11 REEP2 NIPBL TLK2 CDKL5 ABCB9 DIP2A NGEF GABRB2 LSM1 NRXN1 ARL6IP4 HBEGF PPP2R2A NLGN2 RWDD2A GRIK5 OGFOD2 DLG2 CCT4 RBFOX1 RORB AKAP9 MAPK3 ALMS1 SREBF1 ELP4 BAG5 TRIO CTNND1 AGO1 QRICH1 ZC3H7B TPBG CACNB2 HAPLN4 SMG6 DRG2 HRAS ZFYVE21 CHADL SDCCAG8 DGKZ APBB1 NCAN EIF3G PSD3 SOX5 GGNBP2 PTEN GRID1 TCF20 KIRREL3 OXTR AMBRA1 BAG4 UBN2 PLCH2 PRKD2 NUDCD2 EP300 IK CAPRIN1 PUS7 TOM1L2 LUZP2 BIN1 CMTR2 NRXN2 PTPRF UBE3C DPYD LAMB1 HS3ST5 TMEM243 PBX4 JKAMP PSMD12 PAK2 RAB2A CCNG1 ZMYND11 ABI3 ATG13 SNX19 KANSL1 GATAD2A INPP5D MEIS2 SHANK3 CTNNA1 CNOT3 MAN2A2 ACD BRAF ENKD1 NEK4 RELA ITIH3 DSCAM ETF1 NR3C2 TSC2 CNOT1 NUAK1 PHF2 TREM2
Column: mmc14.xlsx-Mouse_disease_class-associated_gene
Caption: of IR-genes; autism: n = 24 [38.7% of IR-genes]; SZ: n = 29 [38.6%]; **Table S20**  Table S20. Number of fusion- and IR-transcripts mapping to disease-associated genes, related to Figures 4 and 5

Paper: PMC8609283
